Paper: PMC3841177
Source: Rummagene, which extracts columns of genes from supplementary tables. Genes are given as human symbols even where the study used another organism, and not in the table's order.

Column: pone.0081720.s007.xlsx-Sheet1-Unnamed_2
Caption: (iPS-iNS) derived from adult CD34+ cells (pluripotent and neural progenitor genes were listed in **Table S1**)  List of genes included in pluripotent gene set and neural progenitor gene set. (XLSX)  Click here for additional data file
Genes (500): ABHD12B, ACE2, ACTA1, ACTG2, ADAM28, ADAM8, ADCY2, ADD2, ADGRG1, ADGRG2, ADM, ADM5, ADRA2A, ADSS1, AGBL5, AJAP1, AKIRIN1, ALDH1A3, ALOX5, ANKHD1, ANOS1, APC2, ARC, ARID5A, ARL4A, ARMH3, ARSG, ASTN2, ATG16L2, ATP1A2, ATP23, ATP2C2, ATP8A2, BCAT1, BCL11A, BFSP1, BICD1, BMAL2, BPTF, BRI3BP, C11orf86, C1QTNF4, C1orf54, C6orf141, C9orf85, CA5B, CABYR, CACHD1, CACNB2, CALB1, CAMKK2, CAPN6, CARD11, CASP3, CATSPER2, CAV1, CCDC120, CCDC177, CCDC71L, CCDC86, CCL26, CCN1, CCN2, CCND2, CCNG2, CD9, CDC25A, CENPN, CER1, CFAP298, CFAP95, CHAC2, CHODL, CLDN3, CLEC2D, CNMD, CNNM4, CNOT6, CNTFR, COL16A1, COQ3, COX19, CRIPTO, CRIPTO3, CSF1R, CTNNBIP1, CTSC, CTSE, CYCS, CYP11A1, CYP1B1, DCLK1, DDAH1, DDX17, DDX18, DDX21, DDX6, DENR, DLEU7, DLK1, DLX4, DLX5, DNAH14, DNAJA4, DOCK3, DPPA4, DPYSL5, DUSP1, DUT, EDN1, EFNA5, EGR4, EIF2AK4, EIF5A, ELF3, EMG1, EMX2, ENPP1, ENSA, EOMES, EPN3, ERVMER34-1, ESRP1, ESYT2, ETS2, ETV1, EXOC2, EXOSC5, EYA2, FABP5, FABP6, FAM110A, FAM124A, FAT1, FBN2, FEM1B, FGD6, FGF12, FGF13, FGF2, FHOD3, FILIP1, FKBP4, FLT1, FOS, FOXG1, FOXO1, FOXQ1, FZD3, FZD5, G3BP2, GAB2, GABRB3, GADD45B, GAL, GALNT17, GAP43, GATM, GCLC, GDF3, GID4, GLB1L3, GNAL, GNAS, GNAZ, GNPTAB, GPATCH4, GPM6B, GPR162, GPR27, GPRIN1, GRHL3, GRPR, GSC, H1-0, HAS3, HEBP1, HECA, HERC5, HERC6, HES5, HES6, HESX1, HMGN5, HOMER2, HSD11B2, HSPA2, HSPD1, HTR7, IDO1, IER3, IFITM1, IFITM3, IGFBP2, IGSF8, IKZF2, IL23A, IL27RA, IRX4, ITM2A, IVD, JAKMIP1, JAZF1, JMJD1C, KBTBD11, KCND2, KCNN4, KCNS3, KIF13A, KIF27, KLHDC10, KLHDC8A, KLHL7, KLK8, L1TD1, L3MBTL1, LAMA2, LAMP5, LANCL2, LARP1B, LEFTY1, LEFTY2, LEMD1, LFNG, LGALS12, LGI1, LHX2, LIN7A, LITAF, LMNB1, LMO1, LMTK1, LRAT, LRP8, LRR1, LY6K, LYAR, MACC1, MADCAM1, MAGI2, MAGI3, MAPK10, MAPK13, MB21D2, MBOAT1, MCL1, MDN1, ME3, MED13L, MEGF10, METTL21A, METTL8, MGAT4C, MKKS, MLPH, MMS22L, MOB3B, MPPED1, MRAP2, MRNIP, MRPS17, MRPS30, MRS2, MSH2, MT-CO2, MT-ND2, MT1E, MT1F, MT1H, MT1M, MT1X, MTAP, MTHFD1L, MTHFD2, MUC1, MYC, MYLK, MYO15B, MYO1E, N4BP3, NANOG, NAP1L2, NAP1L3, NAV1, NCOA3, NDUFAF4, NFE2L3, NFKBIB, NIBAN1, NIP7, NLN, NMI, NMNAT2, NOCT, NODAL, NOLC1, NOP16, NOS2, NPAS1, NPPB, NRG1, NRXN2, NRXN3, NTS, NUDT15, NUP160, NXPE3, OGDHL, OGG1, OLFM1, OPHN1, OSBPL10, OSCAR, OTX1, OXTR, P4HTM, PAK1IP1, PANX1, PAPSS2, PARD6A, PARP12, PAX6, PCSK7, PCSK9, PDE4B, PDPN, PGAM5, PGM2L1, PHAX, PHC1, PIGW, PINX1, PITPNA, PITPNC1, PLAAT3, PLCB3, PLEKHG4B, PMAIP1, PMEPA1, PNO1, POMC, POU5F1, POU5F1B, PPP1R13L, PPP1R17, PPP1R9A, PPP2R1B, PPP6R3, PRKAR1B, PRKCQ, PRRC2B, PRRT2, PRSS22, PSMB10, PSMD12, PSME3, PTPRF, PYCR2, QKI, RABGAP1L, RAC3, RAX, RBBP6, RBP2, RBPMS2, RC3H2, RFLNB, RGL2, RIMKLA, RIMKLB, RIMS4, RLIM, RNASEH1, ROBO1, RPL22L1, RPRM, RRAS2, RRM2, RRM2B, RRP12, RRP15, RTP1, SALL1, SAMD14, SCG3, SCG5, SCLY, SCRN2, SDE2, SDK2, SEC22C, SEPHS1, SHISA2, SHISA9, SIRT1, SIX3, SIX6, SKIDA1, SKIL, SKP2, SLC18B1, SLC25A12, SLC25A19, SLC25A21, SLC25A37, SLC30A1, SLC44A2, SLC7A1, SLC7A5, SLIRP, SMIM13, SMIM43, SMPDL3B, SNX5, SOBP, SOCS1, SOX11, SOX21, SOX9, SPP1, SPRY4, SPRYD4, SRF, ST6GALNAC5, STAP2, STARD9, STMN3, STMN4, STOX2, TACSTD2, TAGLN, TARS1, TBC1D1, TBC1D23, TBL1X, TEAD3, TEAD4, TERF1, TFAM, TFAP2C, TIMM10, TIMM8A, TINCR, TLE4, TMEM79, TMPO, TMPRSS13, TMPRSS4, TNNC2, TNNT1, TOMM40, TOX, TP53I11, TRIL, TRIM14, TRIM45, TRNP1, TSEN54, TSLIG3A, TSN, TSPOAP1, TSR1, TTYH1, TUBA4A, TUBB2A, TUBB2B, TUBB3, TUBB4A, TUBB8, TXLNG, UBE2S, UGP2, UNC5D, URB1, USP32, USP44, USP45, USP6, VIPR2, VMP1, VRTN, VSIG10, VWA8, WASF3, WDR4, WDR54, WWTR1, YARS1, YPEL1, YRDC, ZBTB44, ZC3H6, ZDHHC23, ZFHX4, ZIC3, ZMAT4, ZMYM2, ZNF692, ZNRD2, ZSCAN18
